Paper: PMC7052484 (part 2 of 2)
Gene lists read by software from the paper's tables and supplementary files (Rummagene). Names were converted to human gene symbols, whatever the organism studied; row order is not kept.

Column: Table_1.XLSX-Sheet1-Unnamed_2
Caption: response to the distinct differentiation conditions described above (Figure 1A, Supplementary Figure S1F, and **Supplementary Table S1**)  Click here for additional data file
Genes (1046): A2M, AARSD1, ABAT, ABCD3, ABCF1, ABHD10, ABHD14B, ACADS, ACADVL, ACAT1, ACAT2, ACIN1, ACOT13, ACOT9, ACP1, ACP2, ACSF2, ACSL3, ACSL4, ACSS1, ACSS2, ACTN4, ACTR10, ADH1B, ADH1C, ADI1, ADPRS, ADSS2, AFDN, AFG3L2, AGPS, AGR2, AHSA1, AIFM1, AK1, AKAP12, AKAP13, AKR1A1, AKR1B1, AKR7A2, ALDH1A3, ALDH1B1, ALDH1L2, ALDH3A2, ALDOB, AMPD2, ANPEP, ANXA1, ANXA4, AOX1, AP1M2, AP2A1, AP2M1, AP3M1, APEX1, API5, APMAP, APOA1, APOC3, APOE, APP, APRT, ARCN1, ARF3, ARF4, ARFIP1, ARG2, ARHGDIA, ARID1A, ARMCX2, ARPC3, ARSA, ASAH1, ASH2L, ASPH, ATAD1, ATP2C1, ATP5F1C, ATP5F1D, ATP5ME, ATP5MG, ATP5PB, ATP5PD, ATP5PF, ATP5PO, ATP6V0D1, ATP6V1A, ATP6V1C1, ATP6V1H, ATP8A1, ATP9A, ATXN2L, AVEN, AZGP1, B4GALT4, BABAM1, BAG1, BASP1, BAX, BCAM, BCAP31, BCAS2, BCLAF1, BDH1, BIN1, BLMH, BLVRB, BMS1, BPNT1, BROX, BTF3, BZW1, C3, C4A, C4BPA, CADM1, CADPS, CALD1, CALM1, CALU, CAMK2D, CAP1, CAPN1, CAPZA1, CAPZA2, CAPZB, CASK, CAST, CAVIN1, CBR4, CBX3, CBX5, CCDC124, CCDC47, CCDC6, CCDC93, CCT3, CD2AP, CD59, CD81, CD9, CDC5L, CDC73, CDH1, CDV3, CEBPZ, CEL, CELA3A, CELA3B, CERS2, CERT1, CES1, CFL2, CGN, CHD4, CHGB, CHLSN, CHMP2A, CHMP4A, CHMP4B, CHMP5, CKMT1A, CLASP2, CLCC1, CLIC4, CLIP1, CLMN, CLPP, CLPS, CLPTM1, CLTA, CLU, CNN3, CNOT1, CNOT12, COBLL1, COL4A1, COL6A1, COL6A2, COL6A3, COMMD4, COMT, COPG1, COPS5, COPZ1, CORO1B, COX4I1, COX5A, COX7C, COXFA4, CPA1, CPA2, CPB1, CPD, CPE, CPPED1, CPSF1, CPSF6, CRABP1, CRAT, CRIP2, CRK, CRMP1, CRYAB, CRYZ, CSDE1, CSE1L, CSNK1A1, CSRP2, CSTF1, CTRB2, CTRC, CTSC, CTSZ, CUL4B, CUZD1, CWF19L1, CYB5R1, CYC1, CYFIP1, CYRIB, DBI, DBN1, DCTD, DCTN4, DCXR, DDAH2, DDOST, DDT, DDX18, DDX21, DDX24, DDX39A, DDX39B, DDX3Y, DDX46, DDX6, DECR1, DENR, DFFA, DGAT1, DGLUCY, DHCR7, DHX15, DHX29, DHX30, DIAPH1, DIS3, DKC1, DLG1, DLGAP4, DNAJA1, DNAJB11, DNAJB6, DNAJB9, DNAJC3, DNAJC8, DOCK7, DPEP1, DPYSL2, DPYSL3, DSG2, DST, DYNC1I2, DYNC1LI1, DYNC1LI2, DYNLRB1, EBNA1BP2, ECH1, ECHDC1, ECI1, EEF1A2, EEF1E1, EEF1G, EFTUD2, EHBP1, EIF1, EIF1AX, EIF2S3, EIF3G, EIF3H, EIF3K, EIF4G1, EIF4H, EIF5B, ELAC2, ELAPOR1, ELP1, EMC1, EMC8, EML2, ENAH, ENDOD1, ENOPH1, ENSA, EPB41L2, EPCAM, EPHX1, EPHX2, EPPK1, EPS8L2, ERLEC1, ERLIN1, ERO1B, ERP27, ERP44, ESD, ESYT1, ETFB, ETFDH, EXOC1, EXOC2, EXOC4, EXOC5, EXOG, EXOSC4, F11R, F2, FABP5, FAM169A, FARSB, FASN, FBL, FBP1, FDFT1, FECH, FEN1, FHIP2A, FHL1, FHL2, FHL3, FKBP10, FKBP11, FKBP15, FKBP1A, FKBP2, FKBP5, FLII, FLNA, FLNC, FLOT2, FLYWCH2, FN1, FNDC3A, FOXK1, FUCA2, FYCO1, G3BP1, GALM, GALNT3, GANAB, GATM, GBE1, GBF1, GC, GCC2, GCG, GDA, GEMIN6, GFM1, GFPT1, GGH, GIGYF2, GLB1, GLO1, GLRX3, GLRX5, GNB1, GNPDA1, GOLGA3, GOLGA4, GOLM1, GOLM2, GOLPH3, GON7, GP2, GPD1, GPD1L, GPD2, GPS1, GPX1, GRPEL1, GRWD1, GSK3B, GSN, GSR, GSS, GSTK1, GSTM2, GSTM3, GSTO1, GSTP1, GTF2I, GTPBP1, GYG1, H1-0, H1-5, H2AX, H2BC18, HBA1, HBB, HDGFL2, HDGFL3, HDHD2, HEATR1, HEBP2, HEXA, HID1, HINT2, HIP1R, HMGA1, HMGN1, HMGN2, HMGN5, HMOX2, HNMT, HNRNPA1, HNRNPAB, HNRNPH2, HNRNPR, HNRNPUL2, HP, HPX, HSD17B4, HSD17B8, HSPA4, HSPB1, HSPBP1, HSPG2, HTT, HUWE1, IBA57, ICAM1, IDE, IDH1, IDH2, IDI1, IFT27, IGF2BP2, IGF2R, IGFBP2, IGFBP7, ILF2, ILF3, ILK, ILKAP, IMMT, IMPA2, IMPACT, INS, INTS3, IPO7, IRF2BP2, ISOC2, ITFG1, ITGA2, ITGA3, ITIH4, ITPA, ITPR2, ITPR3, IVNS1ABP, JUNB, KGD4, KIAA1217, KIF13B, KLC4, KLK1, KPNB1, KTN1, LACTB, LAD1, LAMB1, LAMC1, LAMC2, LAMP1, LASP1, LCMT1, LCN2, LDHB, LGALS3BP, LGALS4, LHPP, LIMA1, LLGL1, LMCD1, LMF1, LNPEP, LPCAT3, LPP, LRBA, LRPAP1, LRRFIP1, LSS, LTA4H, LUC7L, LUZP1, LYPLAL1, M6PR, MAGED2, MAGOHB, MAOA, MAOB, MAP1A, MAP1S, MAP2K1, MAP2K3, MAP4, MAPK1, MAPRE1, MAPRE2, MAPRE3, MARCKS, MAT1A, MCCC1, MCEE, MCU, MECP2, METAP2, METTL3, MIF, MIPEP, MOGS, MORC2, MPST, MRPL1, MRPL19, MRPL22, MRPL39, MRPL49, MRPS16, MRPS23, MRPS27, MRPS5, MRPS9, MT-CO2, MT1F, MTA2, MTAP, MTCH2, MTDH, MTPN, MUC1, MUC13, MVP, MX1, MXRA7, MYCBP, MYEF2, MYH10, MYL12B, MYO1B, MYO1C, MYO6, MYOF, NAA15, NACA, NAE1, NARS2, NAT10, NAV1, NAXD, NBAS, NCBP1, NCK2, NCLN, NDUFA2, NDUFA5, NDUFA7, NDUFAF2, NDUFB11, NDUFB3, NDUFB4, NDUFB8, NDUFB9, NDUFS2, NDUFS5, NDUFS7, NENF, NES, NEU1, NFKB1, NFKB2, NFU1, NFXL1, NHSL3, NIBAN2, NID1, NIPSNAP3A, NNT, NOP2, NPC1, NPC2, NPM1, NPTX2, NRAS, NSUN2, NUBP1, NUBP2, NUCB1, NUCB2, NUCKS1, NUDCD1, NUDCD2, NUDT3, NUDT4, NUDT5, NUFIP2, NUMA1, NUP133, NUP160, NUP205, NUP214, NUP35, NUP37, NUP50, NUP54, NUP62, NUP88, NXN, OCIAD2, OGFR, OSBPL8, OTUB1, PABPC4, PAFAH1B1, PAICS, PAK1, PAM, PAWR, PBLD, PC, PCM1, PCNA, PCNP, PCSK1, PCSK1N, PCSK2, PCYT2, PDCD11, PDHB, PDIA2, PDXK, PDXP, PDZK1, PEX19, PF4, PFDN1, PFDN2, PFKFB2, PFKFB3, PFKM, PFN2, PGM2, PGP, PGRMC1, PHB2, PHF6, PHPT1, PIN1, PIP4P1, PITHD1, PLA2G1B, PLCXD3, PLEC, PLEKHG3, PLGRKT, PLIN3, PLOD2, PLOD3, PLP2, PLPBP, PLXNB2, PNLIP, PNLIPRP2, PNN, POLDIP2, POLDIP3, POLR2A, POLR2C, POSTN, PPA2, PPIA, PPIB, PPM1G, PPM1H, PPP2R1A, PPP2R2A, PPP5C, PQBP1, PREP, PRKACA, PRKCD, PRKDC, PRMT1, PRMT5, PRPF19, PRPF40A, PRPF8, PRRC2C, PRSS1, PRSS2, PSIP1, PSMA1, PSMB1, PSMB2, PSMB3, PSMB5, PSMB6, PSMC2, PSMC3, PSMC4, PSMC5, PSMD1, PSMD10, PSMD11, PSMD12, PSMD14, PSMD2, PSMD4, PSMD6, PSME4, PTBP3, PTER, PTMA, PTMS, PTPN11, PTPN23, PTPRF, PTPRN2, PURA, PURB, PXDN, QNG1, QPRT, RAB11B, RAB27A, RAB2A, RAB2B, RAB32, RAB3A, RAB3B, RAB3C, RAB3D, RAB3GAP2, RAB4A, RAB7A, RAB8A, RABGGTB, RAC1, RAD21, RAD50, RAN, RANGAP1, RAP1GDS1, RAVER1, RBBP4, RBKS, RBM14, RBM17, RBM33, RBM4, RBM47, RBP4, RCC2, RCN1, RCN2, REG1A, REG3A, RELA, RIDA, RNASE1, RNASET2, RNF213, RNF214, RNMT, RNPS1, ROCK2, RPL10, RPL13, RPL13A, RPL14, RPL15, RPL17, RPL18A, RPL23, RPL23A, RPL26, RPL27, RPL28, RPL34, RPL37, RPL38, RPL3L, RPN1, RPS11, RPS15A, RPS18, RPS19, RPS20, RPS23, RPS24, RPS25, RPS3A, RPS4X, RPS5, RPS6KA3, RRBP1, RRP9, RTN1, RTN3, RTN4, S100A10, S100A13, S100A14, S100A16, S100A6, SACM1L, SAFB, SAMD4B, SARDH, SART3, SCAF4, SCCPDH, SCFD1, SCG2, SCG3, SCG5, SCLY, SCP2, SCRN1, SCYL1, SDCBP, SDHA, SEC11C, SEC13, SEC24A, SEC24D, SEC62, SEL1L, SERPINA1, SERPINA3, SERPINB1, SERPINB6, SERPINB9, SF3A1, SF3A3, SF3B1, SF3B3, SF3B4, SF3B5, SGPL1, SHC1, SIRT2, SIRT3, SKIC2, SLC12A2, SLC25A12, SLC25A6, SLC3A2, SLK, SMARCA5, SMARCB1, SMARCC2, SMARCD2, SNRNP200, SNRNP70, SNRPA, SNRPA1, SNRPB2, SNRPC, SNRPD2, SNX12, SNX3, SNX4, SNX9, SOAT1, SOD1, SOD2, SORBS2, SORT1, SPAG9, SPART, SPINK1, SPINT1, SPR, SPTBN2, SPTLC1, SQOR, SRA1, SRM, SRRM2, SRSF4, SRSF5, SRSF7, SRSF9, SST, STARD10, STAU1, STAU2, STK26, STOML2, STRAP, STT3B, STXBP2, STXBP5, SUB1, SUCLA2, SUCLG1, SUCLG2, SUGT1, SUMF2, SVIL, SYAP1, SYN1, SYNCRIP, SYNJ2, SYNPO, SYT7, TAF15, TAGLN, TAGLN3, TALDO1, TARDBP, TBC1D23, TBC1D4, TBCA, TBCC, TBL1XR1, TBL3, TCAF2, TCEA1, TCEAL5, TCERG1, TCOF1, TES, TFAM, TGM2, THADA, THRAP3, TIMM13, TIMP1, TIMP2, TJP1, TLN2, TM9SF4, TMCO1, TMED10, TMED9, TMEM109, TMEM165, TMEM63C, TMOD1, TMOD3, TMT1A, TNPO1, TNS1, TNS3, TOMM34, TOMM40, TOP2B, TOR1AIP1, TP53BP1, TPD52, TPM1, TPM2, TPM4, TPP1, TPP2, TRIM2, TRIM28, TRIP6, TRIR, TRMT10C, TSC22D4, TSLIG3B, TSPAN31, TTC1, TTLL12, TTR, TUBA4A, TUBA8, TUBAL3, TUBB2A, TUBB4B, TWF1, TXN, TXNL1, TXNRD1, U2AF2, U2SURP, UBA2, UBAP2L, UBE2I, UBE2K, UBE2L3, UBE2N, UBE3A, UBQLN2, UBR4, UBTF, UCHL3, UGP2, UNC45A, UQCRFS1, USP14, USP7, VAT1, VAT1L, VCP, VDAC3, VGF, VIM, VPS35, VPS35L, VPS36, VPS4B, VTN, WAC, WARS1, WASHC1, WBP11, WDR43, WNK1, WTAP, XPNPEP1, XRCC5, XRCC6, XRN2, YBX3, YLPM1, YTHDF2, YWHAB, YWHAE, YWHAQ, YY1, ZC3H14, ZC3H15, ZC3HAV1, ZCCHC17, ZFAND5, ZMPSTE24, ZNF207, ZNF638, ZNF830, ZNRF2
